Paper: PMC4315519
Gene lists read by software from the paper's tables and supplementary files (Rummagene). Names were converted to human gene symbols, whatever the organism studied; row order is not kept.

Column: pone.0117591.s004.xlsx-Table_S4-Unnamed_3
Caption: of 98 SNPs were found to be significantly associated with MetS (Table 3 and **S4 Table**)  Multiple logistic regression analysis of the association between 98 SNPs and MetS in a screening analysis.(XLSX)  Click here for additional data file
Genes (72): SELP, IL10, BRAP, AFG2B, ESR1, VWF, HSPA1L, CFH, GJA4, ENPP1, ABCG8, TFDP2, WRN, CHRNB2, THBS2, LPL, AGT, FABP2, PLCD1, CRP, APOA1, PPARD, JAZF1, THPO, KCNJ11, PPARG, NOS3, CX3CR1, APOA5, GP1BA, LIPC, PPARGC1A, MMP9, CYBA, CETP, ABCG2, ADH1B, AGER, MPO, MTHFR, KCNQ1, IL6, SLC34A1, F7, MTTP, NPC1L1, LTA, AGTR1, GPX1, ESR2, LRP2, TNF, ITGB2, CD14, GCK, LRP1, GCKR, CDKAL1, TGFBR2, CST3, APOC3, AQP10, ABCG5, ADD1, LEPR, SHROOM3, PTGIS, ADIPOR1, PIP5K1B, SLC2A9, DAB2, APOE

Column: pone.0117591.s001.docx-0-Reported_gene
Caption: and leukocyte biology, as well as lipid and glucose metabolism and other metabolic factors (**S1 Table**)  The 99 genotyped SNPs.(DOCX)  Click here for additional data file
Genes (87): NPPA, AGTR1, PLCD1, ADH1B, MTHFS, CDKAL1, WRN, LTA, PPARD, UCP1, LIPC, STC1, LRP6, ENPP1, ADIPOQ, CHRNB2, VEGFA, AGT, IL6, APOE, PPARGC1A, ABCG2, GJA4, TGFB1, SLC2A9, ITGB2, TGFBR2, RETN, SELP, USF1, MTTP, CYBA, ESR2, LEPR, MTHFR, TNF, ABCG8, JAZF1, AFG2B, CCL2, MPO, LRP2, TFDP2, THPO, KCNQ1, HSPA1L, SLC34A1, VWF, NOS3, GCKR, APOA1, PLAT, CRP, BRAP, FABP2, APOC3, GHRL, IL10, SHROOM3, ABCG5, CD14, THBS2, ICAM1, CETP, CST3, GP1BA, AQP10, MMP9, MTRR, F7, GCK, PIP5K1B, PPARG, ESR1, PTGIS, DAB2, LRP1, ADIPOR1, CFH, LPL, CX3CR1, ADD1, APOA5, GPX1, KCNJ11, AGER, NPC1L1
